Paper: PMC6447669
Source: Rummagene, which extracts columns of genes from supplementary tables. Genes are given as human symbols even where the study used another organism, and not in the table's order.

Column: Table_1.docx-0-Gene_Name; fimmu-10-00264.nxml--Gene_name
Caption: Biosystems. Primers for SP-D, SP-A2, and 18S were designed using NCBI Primer BLAST Software (**Supplementary Table 1**)  Click here for additional data file
Genes (31): ACTN1, ADAM17, CAV1, CAV2, CCL20, CD44, CD58, CREB1, DBN1, GJA1, GJB6, IGFBP3, MMP9, MYD88, NECTIN1, NOS3, PYCARD, RIPK1, RIPK3, SERPINE1, SMAD6, SMARCD1, SOCS2, SOCS3, SOD1, STX3, TFF2, TGFA, TGFBR2, TRIM21, XRCC2
